Paper: PMC8837774 (part 1 of 2)
Gene lists read by software from the paper's tables and supplementary files (Rummagene). Names were converted to human gene symbols, whatever the organism studied; row order is not kept.

Column: 41467_2022_28473_MOESM10_ESM.xlsx-Markers-gene
Caption: Unsupervised clustering analysis identified eight distinct clusters of microglia (Fig. 6a, b, Supplementary Data **7**)  Supplementary Data 7
Genes (1651): AAMDC ABCA2 ABCA6 ABCA8 ABHD12 ABHD17A ABHD17B ABL2 ACAT2 ACOT7 ACP5 ACTB ACTL6A ACTN4 ACTR2 ACTR3 ACYP1 ADAMTS4 ADARB2 ADCK2 ADD3 ADGRE5 ADI1 ADIPOR2 ADRM1 AGPAT4 AGT AHNAK AIF1 AIF1L AK2 AK5 AKAP6 AKIRIN1 ALCAM ALDH2 ALDH6A1 ALDH7A1 ALDOC ALYREF AMD1 AMER2 AMOTL2 ANAPC15 ANKH ANKRD12 ANKRD37 ANKRD65 ANKRD9 ANLN ANP32B ANP32E ANXA1 ANXA2 ANXA5 AP2B1 AP2S1 APBB1 APBB2 APLP1 APLP2 APMAP APOC1 APOC2 APOD APOE APP AQP9 ARC AREG ARF1 ARF6 ARFGEF3 ARHGAP11A ARHGAP21 ARHGAP24 ARHGAP5 ARHGDIA ARHGDIB ARHGEF10 ARHGEF2 ARL2 ARL4A ARL4C ARL6IP1 ARL6IP6 ARL8A ARPC1B ARPC2 ARPC3 ARPC4 ARPP19 ASAH1 ASF1B ASPHD1 ASPM ASRGL1 ATF3 ATOX1 ATP1B1 ATP1B3 ATP6V0B ATP6V1E1 ATP6V1F ATP6V1G1 AURKA AURKAIP1 AURKB AZGP1 B3GAT1 BABAM1 BACE1 BACE2 BAG3 BAMBI BANF1 BARD1 BASP1 BAX BAZ1A BBX BCAP31 BCAR1 BCAS1 BCAS2 BCL2L12 BCL7C BEX1 BEX2 BEX4 BHLHE41 BIN1 BIRC5 BLOC1S1 BLVRA BNIP2 BNIP3 BOK BOLA3 BRCA1 BRI3 BRI3BP BTG2 BTG3 BUB3 BUD31 BZW1 C11orf58 C11orf96 C12orf57 C12orf75 C1orf122 C1orf198 C2 C3 C3AR1 C4orf46 C5AR1 C5orf24 C9orf40 CA2 CACYBP CADM2 CADM4 CALD1 CALM1 CALM2 CALM3 CALR CAMK2N1 CAMTA1 CANX CAP1 CAPG CAPN3 CARHSP1 CARNS1 CAV1 CAV2 CBFB CBR1 CBR3 CBX1 CBX5 CBX6 CCDC14 CCDC167 CCDC18 CCDC34 CCL3 CCL4 CCL5 CCL7 CCNA2 CCNB1 CCNB2 CCND1 CCNE2 CCNI CCNL1 CCP110 CCR1 CCT2 CCT3 CCT5 CCT7 CD14 CD163 CD180 CD276 CD300E CD37 CD44 CD47 CD53 CD63 CD69 CD74 CD82 CD83 CD84 CD9 CDC123 CDC20 CDC25B CDC42BPA CDC42EP1 CDC42EP2 CDC45 CDCA3 CDCA4 CDCA5 CDCA8 CDH19 CDK1 CDK18 CDK19 CDK2AP2 CDK4 CDKN1A CDKN1C CDKN2C CDKN2D CDKN3 CDT1 CEBPB CENPA CENPE CENPF CENPH CENPK CENPM CENPN CENPU CENPW CEP55 CEP57 CERCAM CERS1 CERS2 CERS4 CES4A CFL1 CFL2 CFP CH25H CHADL CHAF1A CHCHD2 CHCHD7 CHEK1 CHMP2B CIMAP1B CIRBP CISD1 CITED1 CITED2 CKAP2 CKAP2L CKB CKLF CKS1B CKS2 CLDN11 CLDND1 CLEC5A CLIC1 CLIC4 CLK1 CLMN CLN6 CLSPN CLTA CLU CMC2 CMTM5 CNDP1 CNDP2 CNN3 CNP CNTN2 CNTNAP4 COBL COLGALT2 COMMD4 COMMD8 COPS3 COPS8 COQ2 COX17 COX20 COX5A COX5B COX6A1 COX6C COX8A COXFA4L3 CPNE2 CPOX CREB5 CRELD2 CREM CRIP1 CRYAB CRYL1 CSF1R CSGALNACT2 CSNK1E CSRNP1 CSRP1 CSTB CTNNA1 CTSB CTSC CTSD CTSH CTSS CTTN CUTA CXADR CXCR4 CXXC5 CYB5A CYB5B CYB5D2 CYB5R3 CYBB CYCS CYP19A1 CYSTM1 DAAM2 DAZAP1 DCK DCTN3 DCTPP1 DCXR DDAH2 DDB2 DDIT3 DDIT4 DDR1 DDRGK1 DDT DDX21 DDX39A DDX5 DEK DHCR24 DHCR7 DHFR DHPS DHRS9 DIXDC1 DKK3 DLG1 DLGAP5 DNAJA4 DNAJB1 DNAJB11 DNAJB2 DNAJB4 DNAJB6 DNAJC12 DNAJC6 DNAJC8 DNAJC9 DNER DNM3 DNMT1 DNPH1 DOCK5 DOHH DOK2 DPM2 DPYSL2 DSEL DST DSTN DTYMK DUSP1 DUSP2 DUSP26 DUT DYNC1H1 DYNC1I2 DYNC1LI2 DYNC2I2 DYNLL1 E2F1 EBNA1BP2 EBP ECI1 EDIL3 EEF1A2 EEF1D EEF2 EEIG1 EFHD1 EFNA1 EGR1 EGR2 EID1 EIF1B EIF3A EIF3E EIF3I EIF4A2 EIF4A3 EIF4EBP1 EIF5 ELAVL1 ELAVL3 ELF1 ELL2 ELOVL1 EMC10 EMC2 EMC7 EMC9 EMILIN2 EML2 EMP1 EMP3 ENAH ENDOD1 ENG ENO1 ENO2 ENOPH1 ENPP2 ENPP6 ENSA ENY2 EPB41L2 EPN2 EPSTI1 ERBB3 EREG ERH ERMN ERP29 ESCO2 ETFB EVI2A EXOSC8 EZH2 EZR F13A1 FA2H FABP3 FABP5 FABP7 FADS1 FADS3 FAIM2 FAM124A FAM13C FAM171A1 FAM181B FAM221A FAM229B FAM32A FAM53C FANCG FANCI FBXO2 FBXO32 FBXO7 FCER1G FCGR1A FCGRT FCN1 FDFT1 FDPS FEN1 FEZ1 FGF1 FGFR1 FGFR2 FGL2 FGR FIS1 FKBP2 FKBP5 FLNA FLOT2 FMNL2 FN1 FN3K FNBP1 FNIP2 FNTB FOLH1 FOS FOSB FOSL2 FOXM1 FPR1 FRG1 FRYL FTH1 FTL FUS FUT8 FYN G0S2 GABARAPL2 GADD45G GADD45GIP1 GAL3ST1 GAL3ST4 GALNT15 GAPDH GBP2 GCA GCHFR GCSH GDI1 GGCT GGH GIMAP1 GIMAP4 GINS2 GIPC1 GJB1 GJC2 GLA GLDN GLO1 GLRX5 GLTP GLUL GMNN GMPPB GNAI1 GNAI2 GNAO1 GNB4 GNG5 GNG7 GOLGA7 GOLIM4 GPBP1 GPD1 GPM6B GPNMB GPR137B GPR155 GPR183 GPR34 GPR37 GPR62 GPRC5B GRHPR GRM3 GRPEL1 GSDMD GSN GSTM4 GSTO1 GSTP1 GTF2A2 GTF2I GTSE1 GUK1 GYPC GZMB HABP4 HACD3 HADH HADHA HAMP HAPLN2 HAT1 HAUS1 HAVCR2 HBEGF HCFC1R1 HCLS1 HCN2 HCST HDGF HEBP1 HELLS HEPACAM HERPUD1 HES6 HHATL HHIP HIF1A HINT1 HINT2 HIP1 HIP1R HIPK2 HIRIP3 HLA-DMA HM13 HMG20B HMGA1 HMGB2 HMGB3 HMGCS1 HMGN3 HMMR HMOX1 HMOX2 HNRNPA0 HNRNPA1 HNRNPA2B1 HNRNPAB HNRNPC HNRNPD HNRNPF HNRNPH1 HNRNPH3 HNRNPK HNRNPM HNRNPR HOMER3 HOXD1 HP1BP3 HPRT1 HS3ST1 HSD17B10 HSD17B11 HSP90AA1 HSP90AB1 HSP90B1 HSPA1A HSPA1B HSPA2 HSPA5 HSPA8 HSPB1 HSPBP1 HSPE1 HSPH1 HTRA1 ID1 ID2 IDH1 IDH2 IDH3B IDI1 IER2 IER3 IER5 IFI44 IFIT2 IFITM3 IFRD1 IFT25 IGFBP7 IGSF8 IL10 IL18 IL1B IL1R2 IL1RN IL4I1 ILF2 ILF3 IMPA2 IMPDH2 INAFM1 INPP1 INPP5F INSIG1 INSR IP6K2 IPO13 IQGAP1 IRAK1 IRF1 IRF9 IRS2 ISG15 ISOC2 ITGAM ITGAX ITGB1BP1 ITGB3BP ITGB8 ITM2A ITM2B ITPKB JAM3 JMJD1C JOSD2 JUN JUNB JUND KCNIP4 KCNJ10 KCNK1 KCNK12 KCNMB4 KHDRBS1 KHDRBS3 KIF11 KIF1A KIF1B KIF20B KIF22 KIF23 KIF2C KIF3A KIF5B KIF5C KIFC1 KLF13 KLF2 KLF4 KLF6 KLHL32 KLK6 KLRD1 KNSTRN KPNA2 KPNB1 KRT10 KRTCAP2 KTN1 LAMP1 LAMP2 LANCL1 LAP3 LAPTM4A LAPTM4B LARP6 LCP1 LDB3 LDHA LDHB LDLR LDLRAD3 LDOC1 LGALS1 LGALS3 LGALS3BP LGI3 LGI4 LGMN LHPP LIG1 LIMCH1 LIMS1 LIPA LIPE LITAF LMAN2 LMF2 LMNA LMNB1 LMNB2 LMO4 LMTK1 LPAR1 LPAR6 LPL LRRC59 LSAMP LSM2 LSM3 LSM4 LSM5 LSS LTC4S LY86 LYZ M6PR MAD2L1 MAD2L2 MAFB MAG MAGEH1 MAGOH MAGOHB MAL MANF MAP1A MAP1B MAP1LC3A MAP3K8 MAP4K4 MAP4K5 MAP6D1 MAP7 MAP7D1 MAPK8IP1 MAPRE3 MAPT MARCKS MARCKSL1 MARCO MAT2A MAZ MBNL2 MBP MCL1 MCM2 MCM3 MCM4 MCM5 MCM6 MCM7 MCUR1 MDH1 MDK MED10 MELK METRN METRNL MFSD12 MGST1 MGST3 MID1IP1 MIEN1 MIF MLEC MLF2 MMAB MMD MND1 MOB3B MOBP MOG MORF4L2 MPC1 MPC2 MPHOSPH8 MPP1 MRFAP1 MRPL17 MRPL18 MRPL28 MRPL36 MRPL37 MRPL47 MRPL51 MRPL55 MRPL57 MRPS6 MS4A4A MSMO1 MSR1 MT-ATP6 MT-CO2 MT-CO3 MT-CYB MT-ND1 MT-ND2 MT-ND3 MT-ND4 MT-ND5 MT1X MT3 MTCH1 MTHFD1 MTMR10 MTSS1 MTURN MTUS1 MVB12B MVK MXD3 MXI1 MYBL2 MYDGF MYL12B MYLK MYO6 MYRF MZT1 NAA38 NABP1 NACAD NAMPT NAP1L1 NAP1L4 NASP NBL1 NCAM1 NCAPD3 NCAPG NCAPH NCAPH2 NCKAP1 NCOA7 NDFIP2 NDRG1 NDUFA2 NDUFA6 NDUFAF3 NDUFB11 NDUFB3 NDUFB6 NDUFB7 NDUFC2 NDUFS2 NDUFS7 NDUFS8 NECAB1 NEDD8 NELFE NENF NFASC NFATC2IP NFIB NFIC NFIX NFKBIA NFKBIZ NGFR NHP2 NICOL1 NINJ2 NIPAL3 NKG7 NKTR NKX2-2 NKX6-2 NME1 NME4 NMRAL1 NOP10 NOP56 NOSIP NOVA1 NPC1 NPDC1 NPL NPTX2 NR2C2AP NR4A1 NR4A2 NR4A3 NRM NSMCE1 NT5DC1 NTM NUCB2 NUCKS1 NUCLEOLIN NUDC NUDT1 NUDT21 NUDT5 NUF2 NUSAP1 NUTF2 NXPE3 OAZ1 OGFRL1 OIP5 OLFM2 OLIG1 OLIG2 OPALIN OPTN ORC6 OSBPL1A OSTC OTUD1 OTUD7B P2RX4 P4HB P4HTM PA2G4 PACS2 PACSIN3 PAFAH1B2 PAFAH1B3 PAICS PAPSS1 PAQR4 PAQR8 PARK7 PARP1 PBK PCBP4 PCDH17 PCDH9 PCMT1 PCNA PCSK1N PCSK6 PCYT2 PDAP1 PDE4DIP PDIA3 PDIA6 PDLIM7 PDXK PEA15 PEDS1 PER1 PEX16 PEX5L PFDN2 PFN1 PFN2 PGK1 PGP PGRMC1 PHACTR1 PHACTR3 PHF19 PHGDH PHLDA1 PHLDA2 PHLDA3 PHLDB1 PHPT1 PHYHIPL PICK1 PIGT PIH1D1 PIM3 PIN1 PIP4K2A PITHD1 PKM PKMYT1 PLA2G15 PLA2G4C PLA2G7 PLAC8 PLAUR PLCL1 PLEKHB1 PLEKHF1 PLEKHH1 PLGRKT PLIN2 PLIN3 PLK1 PLLP PLOD3 PLP1 PLPP2 PLTP PMF1 PMM1 PMP2 PMP22 PMVK PNRC1 POC1A POLD2 POLE3 POLE4 POLR2E POLR2F POLR2G POLR2H POLR2I POLR2K POLR2L POP7 PPA1 PPDPF PPIB PPIF PPM1G PPM1K PPP1CA PPP1R14A PPP1R14B PPP2CB PPP2R2B PRADC1 PRAF2 PRC1 PRDX1 PRDX2 PRDX3 PRDX5 PREPL PREX1 PRIM1 PRKAR1A PRKCSH PRKCZ PRMT1 PRNP PROX1 PRPSAP2 PRR18 PRRG1 PRRG4 PRUNE2 PSAT1 PSIP1 PSMA3 PSMA4 PSMA5 PSMA7 PSMB1 PSMB2 PSMB3 PSMB4 PSMB5 PSMB6 PSMB8 PSMB9 PSMC3 PSMC4 PSMC5 PSMD14 PSMD4 PSMD7 PSMD8 PSME1 PSME2 PSRC1 PTBP1 PTCH2 PTGDS PTGER2 PTK2 PTMA PTN PTOV1 PTP4A2 PTPN6 PTPRA PTPRC PTPRD PTPRE PTPRK PTPRS PTS PTTG1 PTTG1IP PUF60 PURA PXK PXMP2 QDPR QKI R3HCC1 RAB11B RAB20 RAB33A RAB40B RAB42 RAB4B RAB5C RAB6A RAB8A RABAC1 RAC1 RAC2 RACGAP1 RAD21 RAD23A RAD51 RAD51AP1 RAD51C RALGDS RALY RAMP1 RAMP3 RAN RANBP1 RAP1A RAPGEF5 RASGEF1B RASGRF1 RASGRP3 RASSF2 RB1 RBBP4 RBBP7 RBM17 RBM42 RBM8A RBP1 RBX1 RCAN1 RCAN2 RCBTB2 RCCD1 RDH11 RDX REC8 REEP3 REL RETN REXO2 RFC3 RFC4 RGCC RGS1 RGS16 RGS17 RGS2 RHBDD2 RHEB RHNO1 RHOA RHOB RHOBTB3 RHOC RHOU RILPL2 RMI2 RNASE1 RNASE6 RNASEH2A RNASEH2B RNASEH2C RNF149 RNF220 RNH1 RNPEP ROGDI ROM1 RPA1 RPA2 RPA3 RPL13A RPL3 RPL4 RPL6 RPL9 RPS13 RPS16 RPS19BP1 RPS2 RPS27A RPS27L RPS28 RPS3 RPS3A RPS4X RPS6 RPS6KA2 RPS9 RRAGA RRM1 RRM2 RRP7A RSL1D1 RTKN RTN3 RTN4 RUFY2 RUFY3 RUVBL2 RYBP S100A1 S100A10 S100A13 S100A16 S100A4 S100A6 S100A8 S100B S1PR5 SAC3D1 SAE1 SAMD4B SAMHD1 SAP30 SASH1 SAT1 SBDS SC5D SCAMP4 SCARB2 SCCPDH SCG5 SCIN SCOC SCP2 SCRG1 SDC2 SDF2L1 SDHA SDS SEC11A SEC11C SEC13 SEC22C SEC61G SEC62 SECISBP2L SEMA3B SEMA4D SEMA7A SERINC1 SERINC5 SERPINH1 SERPINI1 SET SEZ6L2 SF1 SF3B6 SFPQ SFRP1 SGCB SGCE SGK1 SH3BGRL3 SH3BP5 SH3GL3 SH3GLB1 SH3GLB2 SHCBP1 SHISA4 SHKBP1 SHMT1 SHMT2 SIAH2 SIGIRR SIK3 SIRPA SIRT2 SIVA1 SKA2 SKIC8 SKP1 SLAIN1 SLBP SLC11A1 SLC12A2 SLC16A3 SLC22A17 SLC22A23 SLC24A2 SLC25A37 SLC25A4 SLC25A5 SLC31A2 SLC37A4 SLC39A8 SLC44A1 SLC48A1 SLC5A11 SLC6A6 SLC6A8 SLC6A9 SLC7A5 SLCO3A1 SLIRP SMAP2 SMC1A SMC2 SMC3 SMC4 SMIM3 SMIM5 SNCA SNRNP25 SNRNP40 SNRPA SNRPA1 SNRPB SNRPC SNRPD1 SNRPD2 SNRPD3 SNRPF SNRPN SNX10 SNX2 SNX6 SOCS3 SOD1 SOD2 SOX10 SOX2 SOX8 SPARC SPATS2L SPC24 SPC25 SPCS2 SPECC1 SPI1 SPOCK1 SPOCK3 SPP1 SPTBN1 SPTSSA SQLE SQSTM1 SRCIN1 SRD5A3 SRI SRM SRP9 SRPK2 SRSF10 SRSF2 SRSF3 SRSF5 SRSF7 SRSF9 SSB SSNA1 SSR2 SSRP1 ST18 ST3GAL4 ST3GAL5 ST6GAL1 STAC3 STAMBP STAT1 STMN1 STMN4 STX2 STX4 SUB1 SUMO3 SUN2 SURF4 SUZ12 SV2A SVIP SYNCRIP SYNGR2 SYNJ2 SYNM SYPL1 SYT11 SYTL2 TAGLN2 TALDO1 TAMALIN TAP1 TBC1D12 TBCB TBXAS1 TCEA2 TCEAL7 TCF19 TCF25 TCN2 TCOF1 TECR TERF2IP TEX30 TF TFDP1 TFRC THBS1 THRA TIMM10 TIMP1 TIPE3 TJP1 TJP2 TK1 TLE4 TM2D1 TM7SF2 TMA7 TMBIM4 TMBIM6 TMCC2 TMED10 TMED9 TMEFF2 TMEM106B TMEM106C TMEM107 TMEM109 TMEM125 TMEM128 TMEM140 TMEM141 TMEM144 TMEM151A TMEM160 TMEM165 TMEM178A TMEM184B TMEM205 TMEM258 TMEM38B TMEM50A TMEM59 TMEM63A TMEM70 TMEM71 TMEM97 TMEM98 TMPO TMPRSS5 TMTC2 TMTC4 TMX2 TNFRSF12A TNFRSF1B TNFRSF21 TNRC6C TNS3 TOB2 TOP2A TOR1A TP53I13 TPD52 TPGS2 TPI1 TPPP TPPP3 TPRKB TPST1 TPT1 TPX2 TRA2B TRAPPC2L TREM2 TRIM2 TRIM28 TRIM47 TRIOBP TRMT112 TROAP TSC22D1 TSC22D3 TSC22D4 TSPAN15 TSPAN3 TSPAN5 TSPAN7 TSPAN8 TSPO TSPYL2 TTLL7 TTYH1 TTYH2 TUBA1A TUBA1B TUBA1C TUBB TUBB2A TUBB2B TUBB4A TUBB4B TUBG1 TULP4 TXN TXNDC12 TXNDC17 TXNIP TXNL4A TYMS TYRO3 TYROBP UBALD2 UBB UBC UBE2C UBE2F UBE2I UBE2J1 UBE2L6 UBE2S UBE2T UBL5 UBXN4 UCHL1 UCP2 UGT8 UHRF1 UPP1 UQCC2 UQCRQ USP1 USP11 USP31 USP54 VAMP2 VAMP8 VAPA VBP1 VCAN VDAC1 VDAC3 VEGFA VIM VMP1 VPS26A VPS29 VRK1 VWA1 WASF2 WBP2 WDR1 WDR13 WDR74 WDR76 WEE1 WNK1 WSB1 XPO1 XRCC6 XRN2 YBX1 YBX3 YEATS4 YIF1A YPEL5 YWHAB YWHAE YWHAQ YWHAZ ZBED3 ZBTB20 ZBTB38 ZC3HAV1 ZCCHC24 ZDHHC12 ZDHHC20 ZDHHC9 ZFAND2A ZFAND5 ZFP36 ZFP36L1 ZFP36L2 ZKSCAN1 ZMYND8 ZNF428 ZNHIT1 ZWINT

Column: 41467_2022_28473_MOESM12_ESM.xlsx-Heatmap_SC_literature_log-Unnamed_0
Caption: human spinal cord samples from two females (53- and 68-years old) and one male (3**9**)  Supplementary Data 9
Genes (981): A2M ABHD12 ABI3 ACSL1 ACTB ACTG1 ACTR2 ACTR3 ADAM28 ADAP2 ADGRG1 ADORA3 AIF1 AKR1A1 AKR1B1 ALDH2 ALDOA ALKBH7 ALOX5 ALOX5AP ANAPC16 ANP32A ANP32B ANXA1 ANXA11 ANXA2 ANXA5 AP1B1 AP1S2 AP2M1 AP2S1 APBB1IP APEX1 APH1A APLP2 APMAP APOC1 APOC2 APOE APRT AREG ARF1 ARF4 ARF5 ARF6 ARGLU1 ARHGAP24 ARHGDIA ARHGDIB ARID5A ARL2 ARL5A ARL6IP1 ARL6IP5 ARPC1B ARPC2 ARPC3 ARPC4 ARPC5 ARRB2 ASAH1 ATF3 ATF4 ATOX1 ATP1A1 ATP1B3 ATP6AP1 ATP6AP2 ATP6V0B ATP6V0D1 ATP6V0E1 ATP6V1B2 ATP6V1F ATP6V1G1 ATRAID AUP1 AURKAIP1 AXL B2M BAG3 BANF1 BASP1 BAX BBLN BCAP31 BCL2A1 BHLHE41 BIN1 BLOC1S1 BLVRB BNIP3L BRI3 BRK1 BSG BTF3 BTG2 C11orf58 C12orf57 C19orf53 C1QA C1QB C1QBP C1QC C3 C3AR1 C5AR1 C6orf62 CALM1 CALM2 CALM3 CALR CANX CAP1 CAPG CAPZA1 CAPZA2 CAPZB CBR1 CCDC85B CCL3 CCL4 CCNI CCNL1 CCT4 CCT8 CD14 CD163 CD164 CD302 CD37 CD53 CD63 CD69 CD74 CD81 CD83 CD84 CD9 CDC37 CDC42 CDKN1A CDV3 CEBPA CEBPB CELF2 CFD CFL1 CH25H CHCHD10 CHCHD2 CHCHD7 CHD9 CHMP2A CHMP4B CHMP5 CIB1 CIMAP1B CIRBP CITED2 CKLF CLDN11 CLDND1 CLIC1 CLK1 CLTA CLU CMTM6 CNBP CNDP2 CNPY3 COMMD6 COMT CORO1A CORO1B COTL1 COX14 COX17 COX4I1 COX5A COX5B COX6A1 COX6B1 COX6C COX7A2 COX7A2L COX7B COX7C COX8A COXFA4 CREG1 CREM CRYAB CSDE1 CSF1R CSF3R CSNK1A1 CSNK2B CST3 CSTB CTNNB1 CTSA CTSB CTSC CTSD CTSH CTSS CTSZ CUTA CX3CR1 CXCR4 CYBA CYBB CYC1 CYCS CYFIP1 DAD1 DAZAP2 DBNL DDIT4 DDT DDX3X DDX5 DEK DENND3 DHRS7 DNAJB1 DNAJB6 DNAJC15 DNASE2 DPP7 DPYSL2 DRAM2 DRAP1 DSTN DUSP1 DUT DYNC1I2 DYNLL1 DYNLRB1 ECHS1 EDF1 EEF1B2 EEF1D EEF2 EFHD2 EGR1 EID1 EIF1AX EIF1B EIF2S2 EIF3D EIF3E EIF3F EIF3G EIF3H EIF3I EIF3K EIF3L EIF4A1 EIF4A2 EIF4E EIF4EBP1 EIF4G2 EIF5 EIF5B ELF1 EMP3 ENG ENO1 ENSA ENTPD1 ENY2 EPB41L2 EPSTI1 ERCC1 ERGIC3 ERH ERP29 ESD ETFB ETS2 EVI2A EVI2B EVL F13A1 FABP5 FAM133B FAU FCER1G FCGR1A FCGRT FERMT3 FEZ2 FGL2 FIS1 FKBP1A FKBP2 FKBP5 FKBP8 FLOT1 FOS FOSB FPR1 FSCN1 FTH1 FTL FUS G0S2 GAA GABARAPL2 GADD45B GADD45GIP1 GAPDH GAS6 GCA GDI2 GHITM GIMAP4 GLDN GLRX GLUL GMFG GNAI2 GNAS GNB2 GNB4 GNG5 GPM6B GPNMB GPR183 GPR34 GPSM3 GPX1 GPX4 GRB2 GRINA GRN GSN GSTK1 GSTO1 GSTP1 GTF3A GUK1 GYPC HAMP HAVCR2 HCK HCLS1 HCST HERPUD1 HEXA HEXB HIF1A HIGD2A HINT1 HLA-DMA HM13 HMGA1 HMGB2 HMGN3 HMOX1 HNRNPA0 HNRNPA1 HNRNPA2B1 HNRNPC HNRNPD HNRNPDL HNRNPF HNRNPH1 HNRNPK HNRNPM HNRNPU HSD17B11 HTRA1 ID2 IDH1 IDH2 IDI1 IER2 IER3 IER5 IFI44 IFITM3 IFNGR2 IFRD1 IGSF6 IL13RA1 IL18 IL1B INSIG1 IRF7 IRF8 ISCU ISG15 ITGB1 ITGB2 ITM2B JTB JUN JUNB JUND KCNMA1 KCNMB1 KCTD12 KDELR1 KDELR2 KLF2 KLF4 KLF6 KRTCAP2 KTN1 LAMP1 LAMP2 LAMTOR1 LAMTOR2 LAMTOR4 LAMTOR5 LAP3 LAPTM4A LAPTM5 LDHA LDHB LEPROT LGALS1 LGALS3BP LGMN LHFPL2 LIMS1 LITAF LMAN2 LMO2 LPAR6 LPCAT2 LRPAP1 LRRFIP1 LSM4 LSM5 LSM7 LTC4S LY6E LY86 LY96 LYL1 LYN LYZ M6PR MAFB MAP1LC3B MAP3K8 MARCKS MAT2A MBP MCL1 MDH2 MEF2A MEF2C MFF MFSD1 MGAT1 MGAT4A MGST2 MGST3 MIF MOB1A MORF4L1 MPC2 MRFAP1 MRPL20 MRPL23 MRPL41 MRPL51 MRPL57 MRPS21 MS4A4A MSN MSR1 MSRB2 MT-ATP6 MT1X MTCH1 MTDH MTHFD2 MYDGF MYL12A MYL12B MYL6 MYO1F NAA10 NAA20 NAA38 NAGK NAMPT NANS NAP1L1 NBEAL1 NDFIP1 NDUFA1 NDUFA13 NDUFA2 NDUFA3 NDUFAB1 NDUFAF3 NDUFB10 NDUFB11 NDUFB2 NDUFB4 NDUFB5 NDUFB7 NDUFB8 NDUFB9 NDUFC2 NDUFS2 NDUFS5 NDUFS6 NDUFS7 NDUFS8 NDUFV2 NEDD8 NENF NFIC NFKBIA NFKBIZ NHP2 NICOL1 NINJ1 NOP10 NPC2 NPL NPM1 NR4A1 NR4A2 NUCB1 NUCKS1 NUCLEOLIN NUDT14 NUDT3 NUPR1 OAZ1 OAZ2 OGFRL1 OLFML3 OS9 OST4 OSTF1 OTUD1 OXA1L P4HB PA2G4 PABPC4 PADI2 PAIP2 PARK7 PCBP1 PCBP2 PCNP PDIA3 PDIA6 PDXK PET100 PFDN5 PFKFB3 PFN1 PGK1 PGLS PHPT1 PIH1D1 PIM1 PIN1 PKM PLAUR PLD3 PLEK PLIN2 PLK3 PLP1 PLSCR1 PLTP PLXDC2 PNISR PNRC1 POLR1D POLR2E POLR2L POMP POU2F2 PPA1 PPDPF PPIB PPIG PPP1CA PPP1CB PPP1R18 PPP4C PPT1 PRDX1 PRDX2 PRDX3 PRDX5 PRDX6 PRELID1 PRKAR1A PRMT2 PRPF38B PRRC2C PSAP PSMA1 PSMA4 PSMA7 PSMB1 PSMB10 PSMB2 PSMB3 PSMB6 PSMB7 PSMB8 PSMB9 PSMC4 PSMD4 PSMD8 PSME1 PSME2 PTAFR PTGDS PTMA PTP4A2 PTPN2 PTPN6 PTPRC PTPRE PTTG1IP PYCARD PYURF QDPR QKI RAB11A RAB1A RAB2A RAB31 RAB5C RAB7A RABAC1 RAC1 RAC2 RAD23A RALY RAN RANBP1 RAP1A RASSF4 RB1 RBM25 RBM39 RBM8A RBPJ RBX1 REEP5 REL RER1 RGCC RGS1 RGS10 RGS16 RGS19 RGS2 RHBDF2 RHEB RHOA RHOB RHOC RHOG RNASE1 RNASE6 RNF13 RNF130 RNF149 RNF181 RNF213 RNF7 RNH1 ROMO1 RPL10A RPL11 RPL13 RPL13A RPL18 RPL18A RPL19 RPL22L1 RPL23 RPL26 RPL27 RPL27A RPL28 RPL29 RPL3 RPL32 RPL34 RPL35 RPL35A RPL36 RPL37 RPL38 RPL39 RPL4 RPL6 RPL8 RPL9 RPLP2 RPN2 RPS10 RPS11 RPS12 RPS13 RPS14 RPS15 RPS15A RPS16 RPS17 RPS18 RPS19 RPS19BP1 RPS2 RPS20 RPS21 RPS23 RPS26 RPS27A RPS27L RPS28 RPS3 RPS3A RPS4X RPS5 RPS6 RPS8 RPS9 RSL24D1 RSRC2 RTN3 RTN4 RWDD1 S100A10 S100A11 S100A4 S100A6 S100A8 S100B SAMSN1 SAP18 SAP30 SARAF SAT1 SAT2 SCAMP2 SCAND1 SCIN SCP2 SCPEP1 SDCBP SDF2L1 SDHB SDHC SEC11A SEC61B SEC61G SEC62 SERBP1 SERF2 SERP1 SERPINB1 SERPINB6 SERPINF1 SERPING1 SET SF3B5 SF3B6 SFPQ SFT2D1 SGK1 SH3BGRL SH3BGRL3 SH3GLB1 SH3KBP1 SIVA1 SKAP2 SKP1 SLA SLC11A1 SLC16A3 SLC1A3 SLC25A3 SLC25A37 SLC25A5 SLC2A5 SLC31A2 SLC39A1 SLC3A2 SLC7A7 SLCO2B1 SLIRP SMAP2 SMDT1 SMS SNCA SNRPB SNRPB2 SNRPC SNRPD2 SNX17 SNX3 SNX6 SOCS3 SOD1 SOD2 SON SORL1 SPATA13 SPCS1 SPCS2 SPG21 SPI1 SPINT2 SPP1 SPTLC2 SQSTM1 SRGAP2 SRI SRP14 SRP9 SRRM1 SRRM2 SRSF11 SRSF2 SRSF3 SRSF5 SRSF7 SRSF9 SSB SSBP1 SSR1 SSR2 SSR3 SSR4 SSU72 ST13 STAT3 STMN1 STOM STXBP2 SUB1 SUMO1 SUMO3 SUSD3 SYF2 SYNGR2 TAGLN2 TALDO1 TAPBP TBCA TBCB TBXAS1 TCF25 TCOF1 TECR TFRC TGFB1 TGFBI TGFBR1 THEMIS2 TIMM13 TIMP1 TIMP2 TKT TLN1 TM6SF1 TMA7 TMBIM1 TMBIM4 TMBIM6 TMCO1 TMED10 TMED2 TMED9 TMEM107 TMEM119 TMEM147 TMEM14C TMEM160 TMEM165 TMEM167A TMEM176A TMEM176B TMEM219 TMEM230 TMEM258 TMEM50A TMEM59 TMEM70 TMEM9B TMSB10 TMSB4X TNFRSF1A TNFRSF1B TNFSF13B TOMM7 TPI1 TPP1 TPT1 TRA2B TRABD TRAM1 TRAPPC1 TREM2 TRMT112 TSC22D3 TSC22D4 TSPO TUBA1A TUBA1B TUBB TUFM TWF2 TXN TXNIP TXNL4A TYMP TYROBP UBA52 UBB UBC UBE2D2 UBE2D3 UBE2I UBE2L6 UBL5 UBXN1 UBXN4 UCP2 UFC1 UNC93B1 UQCR10 UQCR11 UQCRH UQCRQ USF2 UXT VAMP2 VAMP5 VAMP8 VAPA VDAC1 VDAC2 VIM VKORC1 VMP1 VOPP1 VPS29 WAS WASF2 WDR1 WDR83OS WSB1 XBP1 YBX1 YBX3 YPEL5 YWHAB YWHAE YWHAH YWHAQ YWHAZ ZDHHC12 ZEB2 ZFAND5 ZFAND6 ZFP36 ZFP36L1 ZFP36L2 ZNF706 ZNHIT1 ZYX
